Gene lists read by software from the paper's tables and supplementary files (Rummagene). Names were converted to human gene symbols, whatever the organism studied; row order is not kept.

Genes (1412): A4GNT AADAT AAK1 ABAT ABCC8 ABHD17B ACCS ACE2 ACOT2 ACOT7 ACP5 ACSM4 ACTR10 ACVRL1 ADA2 ADAD2 ADAM19 ADAMTS13 ADCY5 ADGRF3 ADORA2A ADPRS AFF1 AFG3L2 AGFG2 AGT AHCY AICDA AIMP1 AK2 AK8 AKAP12 AKAP8 AKAP8L AKIP1 AMPD3 ANAPC15 ANK3 ANKDD1A ANKFN1 ANKRD13C ANKRD23 ANKRD30B ANKRD6 ANO2 ANXA4 ANXA8 AP2A2 AP4B1 APBB1 APLF APOBEC3D APOL4 AREG ARF3 ARFIP2 ARHGAP17 ARHGAP19 ARHGAP36 ARHGAP6 ARHGDIG ARHGEF19 ARHGEF25 ARHGEF33 ARL14EPL ARMC9 ARMCX5-GPRASP2 ARPC4 ARSD ART5 ARV1 ASB10 ASMT ASMTL ASPA ASPH ASPRV1 ASTN2 ATF7IP2 ATL2 ATN1 ATOX1 ATP2C2 ATP4A ATP6V0E1 AXIN1 B3GALNT1 B3GLCT B4GALT7 BAG2 BAMBI BANP BBIP1 BBS1 BBS7 BCAP31 BCDIN3D BCKDHA BCL2 BCL2L14 BECN1 BEND4 BFSP1 BHMT2 BICDL2 BID BIN1 BIRC6 BMF BMS1 BORCS7 BPY2 BRCA1 BRD7 BRD9 BRF1 BRSK2 BSG BSPH1 BTBD9 BTG3 BTG4 C10orf95 C11orf52 C12orf75 C18orf54 C19orf67 C1QTNF1 C1orf141 C1orf185 C21orf58 C2CD2 C2CD4D C2orf68 C3orf70 C4orf33 C6 C7orf33 C9orf153 CA13 CACNA1B CACNB3 CADM3 CALD1 CALHM1 CALHM5 CALML6 CAMK1 CAMKK1 CAMP CAMTA1 CAPN3 CARMIL2 CAST CATSPERQ CAV1 CAVIN4 CBLL2 CBR1 CBX1 CBX5 CCDC141 CCDC152 CCDC180 CCDC191 CCDC27 CCDC38 CCDC40 CCDC61 CCDC68 CCDC89 CCND3 CCNG2 CCNJ CCNQ CCT3 CCT7 CCT8 CD177 CD200 CD274 CD28 CD2AP CD37 CD5 CD59 CD63 CDC25C CDC42BPB CDC42EP2 CDC45 CDH26 CDK14 CDK8 CDKL1 CDKL5 CDKN1A CDKN3 CDY1 CEBPG CELA3A CELF4 CELSR3 CEMP1 CENPL CENPO CEP19 CEP63 CEP72 CERCAM CERS5 CETN2 CETP CFAP144 CFAP65 CFAP91 CFLAR CGB8 CHADL CHKA CHMP2B CHST13 CIB3 CIBAR2 CKAP5 CLCF1 CLEC4C CLIC1 CLIC5 CLK4 CLN3 CLRN2 CNEP1R1 COL11A1 COL26A1 COL4A3 COLEC11 COLEC12 COPB1 COPS3 COQ8B CORIN CORO1B COX5A CPNE3 CPS1 CPT1A CPT1B CPVL CPZ CRABP2 CRB2 CREB3 CREB3L2 CRLS1 CRNKL1 CRY1 CSDC2 CSF1R CSMD2 CSNK1G1 CSNK1G3 CSPG5 CST9L CSTL1 CT47A1 CT55 CTH CTLA4 CTNNA2 CUL2 CUL4A CUL9 CUX1 CUZD1 CWC27 CXCL1 CXCR4 CXCR5 CXXC5 CYB5R5 CYP27A1 CYP2B6 CYP2C19 CYS1 DAPK1 DAPK2 DBNDD2 DCAF16 DCAF5 DCLK3 DCTN4 DDX19B DEF8 DEPDC1B DFFB DGKH DGLUCY DHRS1 DISP2 DIXDC1 DKKL1 DLG1 DLGAP4 DLK1 DMD DMRTC2 DNAJA4 DNAJB14 DNAJC19 DNASE1 DNASE2B DPAGT1 DPEP3 DPPA2 DRAM2 DRC2 DRC7 DRD4 DUSP23 DUSP3 DYDC2 DYNLL2 E4F1 EARS2 ECE2 EDA2R EDARADD EEIG1 EFCAB11 EFNB1 EGLN2 EIF2S3 EIF3G EIF4A1 EIF4E1B EIF4G1 EIF4G2 ELMO1 ELP2 EMC2 ENAH ENO3 ENTPD1 ENTPD8 ENY2 EPB41 EPCAM EPHA10 EPHA6 EPHA7 EPOR ERMN ERMP1 ESR2 ETFB ETV7 EXOC3L1 EXOC6 EXOSC7 EXOSC9 EXTL1 EYA1 F2R F8A1 FAAH2 FAAP20 FAIM FAM107A FAM107B FAM110A FAM114A1 FAM162B FAM193B FAM229A FASTKD3 FAT2 FBLN5 FBN2 FBN3 FBXL13 FBXO21 FBXO30 FBXO45 FBXO9 FBXW12 FBXW4 FCER2 FCSK FDPS FER1L5 FES FGD3 FGD4 FGF7 FGF8 FGFR2 FHOD3 FIMP1 FKBP11 FLT3LG FMOD FNDC3A FOLR3 FOXA2 FOXD4L1 FOXD4L3 FOXJ3 FOXO4 FRG2C FRMD7 FRMPD1 FRMPD2 FSD2 FSTL5 FUNDC1 FUT7 FXYD2 FYN GABBR2 GABPB2 GABRA4 GABRQ GADD45G GAGE1 GAGE2A GALK2 GALP GANC GAPVD1 GAR1 GARIN1A GASK1B GATA2 GATA4 GATB GBA1 GC GCG GCN1 GCNT7 GDA GDF15 GEN1 GFI1 GFOD1 GGA3 GGACT GGT1 GHR GHRHR GID4 GLB1L GLIPR2 GLT1D1 GLYAT GMCL1 GMPPB GNG5 GPBP1L1 GPM6A GPN3 GPR153 GPR161 GPR62 GPR78 GPRASP3 GRB2 GRID2 GRM5 GRN GRWD1 GSTP1 GSTT2B GTF2A1 GTF2E2 GTF2H4 GUCD1 GUCY1A1 GUK1 GYPA GYPE H1-10 H3C10 H3C6 H4C6 HACD1 HACL2 HAND2 HASPIN HAUS1 HBA1 HCK HDAC1 HDAC4 HDAC5 HDGFL2 HEATR3 HEMGN HEMK2 HEXA HHEX HID1 HIF1A HIPK3 HLA-DOA HMCES HMGA1 HMGN1 HMGN2 HOGA1 HOMER3 HP1BP3 HPSE HRAS HRC HS1BP3 HSD11B1L HSPA4L HSPD1 HSPE1 HTATSF1 HTR1F HYOU1 ICA1L ICE2 ICOSLG IFI16 IFI44L IFT74 IGF1 IGF2BP2 IGFBP3 IGFBPL1 IGSF10 IGSF11 IKZF1 IL1RAPL2 IL24 IL2RA IL32 IL38 IMMP1L IMPACT IMPDH1 INHBE INPP5K IPO4 IQCJ-SCHIP1 IREB2 IRF8 IRX4 ISM2 ISYNA1 ITIH2 ITPRID2 ITPRIPL1 JADE3 JCAD JDP2 KANK1 KAT2A KBTBD4 KCNA5 KCNB1 KCNC2 KCNIP2 KCNJ11 KCNK7 KCNN2 KCNT1 KCNT2 KCTD14 KHNYN KIF18B KIF1B KIF5B KIFC3 KIR2DL4 KLC4 KLHDC3 KLHL10 KLHL5 KLHL6 KLK11 KLK13 KLRC3 KLRF1 KMT2D KNL1 KNTC1 KRTAP19-1 KRTAP21-3 KRTAP24-1 KRTAP4-12 KYAT3 L1CAM L3HYPDH LAMC3 LAMTOR1 LAMTOR5 LANCL1 LAS1L LAT LATS1 LATS2 LCE1C LCE2C LCE3C LDB3 LENG1 LGALS16 LGALS9 LIMA1 LIN54 LIN7A LIN9 LINGO3 LMNA LNP1 LOXHD1 LPAR2 LPO LRATD1 LRCH2 LRCOL1 LRIG2 LRRC23 LRRC36 LRRC56 LRRC66 LRRD1 LRRN1 LRRTM1 LSM14B LSP1 LTA LTA4H LTBR LUC7L2 LURAP1 LY96 LYPD1 LYRM1 LYZ LZTS1 MADD MAGEB10 MAGEB4 MAMLD1 MANEAL MAOA MAP1B MAP3K9 MAP6 MAPK8 MAPRE2 MAT1A MATK MBIP MCCC1 MCTS1 MDFIC MDH2 MDK MEAK7 MECOM MEDAG MEST METAP1 METTL1 MFAP1 MFAP5 MGAT3 MGAT5 MGAT5B MGST3 MIA2 MIF4GD MLF2 MMD2 MMP13 MMP26 MNS1 MPP2 MPZL1 MRAS MRGBP MRM3 MRPL17 MRPL41 MRPL55 MRPL9 MRRF MRS2 MS4A13 MS4A6A MT1B MTA1 MTCH2 MTCL2 MTERF2 MTMR6 MTOR MXD1 MXRA5 MYADM MYBL2 MYCL MYH10 MYH2 MYL12B MYL5 MYL6 MYL9 MYLK NAA10 NAAA NADK NANOG NANOS1 NANS NBPF6 NCF2 NCKAP1L NCLN NCOA1 NCOA7 NCOR2 NCR2 NDC1 NDRG2 NDRG4 NDST1 NDUFA13 NDUFB11 NDUFB2 NEBL NECAP2 NEFH NEU2 NFE2 NFE2L2 NFIA NFKB2 NFKBIE NHLH2 NICOL1 NIPA1 NKAIN2 NKAP NLRP11 NLRP14 NME9 NMRK1 NMT1 NMU NNT NOC3L NOD1 NOL3 NOX5 NPAS1 NPBWR1 NPRL2 NPTN NPVF NPY5R NRBP2 NREP NRM NRN1 NSD2 NSUN6 NTNG1 NTPCR NUDT1 NUDT16L1 NUGGC NXF2 NXNL1 NXPE2 NXPE3 NXPE4 NXPH1 NXPH2 NYX OAS2 OCLN ODAD2 OLAH OLFML3 OLIG1 OMP ONECUT2 OR10A6 OR10P1 OR11G2 OR1N1 OR2A25 OR2M3 OR2S2 OR2T34 OR4C13 OR51E2 OR52I2 OR52L1 OR6C75 OR6K6 OR7G2 OR8B4 OR8B8 OR8J1 OR9Q2 ORC6 OTUD5 OTX1 OXCT1 OXER1 P2RY6 P4HA2 PABPC1L2A PACRG PAIP1 PALLD PALM PAPOLA PARP8 PAX9 PBX2 PCDH8 PCDHA2 PCDHGB5 PCDHGB7 PCGF3 PCK1 PCK2 PCP2 PCSK5 PCYT1B PDCL PDE11A PDE4D PDE4DIP PDE5A PDGFD PDIA6 PDIK1L PDP1 PDSS1 PDZRN4 PEBP4 PELI1 PFDN6 PGAP2 PGBD4 PGLYRP4 PHC1 PHC3 PHKA2 PHLPP1 PHTF1 PIGR PIK3R5 PIP5K1B PIP5K1C PKNOX1 PLAGL1 PLCB3 PLCH2 PLD1 PLEKHF2 PLEKHG1 PLEKHG7 PLGLB1 PLN PLP1 PLRG1 PLSCR1 PLXDC2 PM20D2 PMP22 PNLIPRP2 PNLIPRP3 PNOC POF1B POFUT2 POLE POLR1H POLR3H POLR3K POLRMT POMC POMGNT1 PON2 POT1 POU4F3 PPDPFL PPIAL4D PPID PPME1 PPP1CB PPP1R12B PPP1R27 PPP1R3D PPP2R2B PPP2R5C PPP4R3A PRDM4 PREPL PRKAA1 PRKAR1A PRKAR1B PRKCQ PRKCSH PRKCZ PRKD3 PRKG2 PROM1 PRORP PROS1 PRPSAP1 PRPSAP2 PRR12 PRR20D PRR23A PRRT1 PRSS16 PSG9 PSMA1 PSMA6 PSMA8 PSMD5 PTCRA PTGER1 PTGIS PTK2B PTP4A2 PTPA PTPN18 PTPN20 PTPN22 PTPN5 PTPRA PURG PUS1 PUS7L PVRIG PYGL QPRT R3HDM4 RAB14 RAB1B RAB25 RAB27B RAB2B RAB30 RAB34 RAB36 RAB3IP RAB9B RABGAP1L RAD17 RAI14 RAPGEF5 RARS1 RASA1 RASA4B RBFA RBM23 RBM4B RDH13 RDM1 REC8 RELN REPS1 RGL2 RGMB RGPD3 RGPD5 RGS5 RIGI RIMS2 RNASE1 RNASE2 RND3 RNF128 RNF135 RNF139 RNF182 RNF187 RNF208 RNF41 RNPS1 ROBO1 ROBO3 ROBO4 ROR1 RORA RPAIN RPAP1 RPL15 RPL17 RPL18A RPL27A RPL28 RPL36 RPRML RPS13 RPS2 RPS6KA6 RPUSD2 RRAS2 RREB1 RRM2 RRP15 RSPH3 RSPO1 RSPO2 RTL3 RTN2 RTRAF RUNDC1 S100A4 S100PBP S1PR1 S1PR3 SALL2 SAMD4A SCD5 SCFD2 SCGN SCN9A SCO2 SDC1 SDC4 SDF4 SDK2 SEC14L1 SEC16B SECTM1 SELENON SENP1 SEPTIN10 SEPTIN6 SEPTIN9 SERINC2 SERPINE2 SERPINF2 SESN1 SET SF3B1 SFT2D2 SGCD SGO1 SGSH SH2D3A SH2D4A SH3BP5 SH3KBP1 SHC3 SHISA5 SHISA7 SHMT1 SHMT2 SHOC1 SHOX SHROOM1 SIAH1 SIRPA SKP2 SLA SLC10A7 SLC12A4 SLC13A1 SLC1A5 SLC1A6 SLC22A15 SLC22A7 SLC23A1 SLC24A4 SLC25A11 SLC25A24 SLC25A25 SLC25A42 SLC25A5 SLC25A53 SLC26A1 SLC26A4 SLC27A6 SLC2A3 SLC2A9 SLC32A1 SLC35A3 SLC35B1 SLC35E1 SLC38A7 SLC39A1 SLC39A3 SLC41A3 SLC43A3 SLC50A1 SLC6A5 SLC7A7 SLC7A8 SLC8A1 SLC9C2 SLC9D1 SLCO2B1 SLITRK5 SMAD1 SMARCA5 SMC1B SMC2 SMIM10 SMIM22 SMYD3 SNAP23 SNRNP35 SNRPE SNX1 SNX33 SOCS2 SOD2 SORBS2 SORD SOSTDC1 SP100 SP140 SPACA5B SPAM1 SPANXD SPANXN3 SPATA13 SPATA17 SPATA2 SPATA22 SPATA31D1 SPATA31E1 SPHK2 SPINT3 SPMIP2 SPON1 SPRY1 SRD5A2 SRF SRGAP1 SSH1 SSH2 ST3GAL4 ST6GALNAC6 STAM2 STAMBP STARD3NL STAT5A STEAP2 STEEP1 STK24 STK25 STK3 STMN1 STRA6 STX18 SULF1 SULT1A2 SUMO2 SUPT16H SURF4 SUV39H1 SVIL SYAP1 SYBU SYCP3 SYDE1 SYNC SYNCRIP SYNPR SYPL1 SYT12 SYTL2 TAF12 TAF1C TAFA1 TAFA3 TAGAP TAMALIN TAMM41 TANGO2 TAP2 TARBP2 TAS2R20 TAS2R39 TAS2R4 TBC1D1 TBC1D14 TBCK TBK1 TBX21 TBX22 TCEAL7 TCERG1 TCF12 TCF25 TCF4 TCIM TCOF1 TCTN1 TDRD1 TDRD10 TDRD5 TEAD2 TECTB TEDC1 TET1 TFAP2A TFAP2B TFEC TGFB1I1 TGIF1 TGM4 THAP12 THBD THG1L THOC5 THOP1 THPO THRA THUMPD3 TIAL1 TIFA TIGD4 TIGIT TIMMDC1 TIPE1 TJAP1 TJP2 TLCD4 TLE2 TLE3 TLN1 TLR10 TLX2 TM2D1 TMBIM6 TMEM106C TMEM120B TMEM121 TMEM139 TMEM143 TMEM145 TMEM150C TMEM156 TMEM161A TMEM178A TMEM184A TMEM184B TMEM217 TMEM236 TMEM245 TMEM248 TMEM258 TMEM41B TMEM51 TMEM63B TMEM68 TMOD1 TMOD4 TMSB15A TMUB1 TMUB2 TNF TNFRSF10A TNFRSF19 TNIP1 TNMD TNNI2 TNS2 TOP3B TOPAZ1 TOX2 TP53 TP53INP1 TPD52 TPD52L2 TPH2 TPM2 TPM4 TPRN TRAF1 TRAF5 TRAK1 TRAPPC13 TRIAP1 TRIM2 TRIM24 TRIM3 TRIM34 TRIM7 TRIP12 TRMT10A TRMT1L TRMT2B TRMT44 TRPV1 TRPV4 TSPAN14 TSPAN5 TSPAN6 TTC39C TTC7A TTLL7 TUBA3E TUBA8 TUT4 TXNRD3 UBASH3B UBE2D3 UBE2G1 UBE3C UBE3D UBXN2B UCP1 UGT1A1 UGT1A8 ULK1 UNC119 UNC5D UPK1B UPK3A UPP2 UQCRH UQCRHL UQCRQ USB1 USH1C USP17L2 USP17L25 USP32 USP42 UTY VAMP3 VEGFD VN1R2 VN1R5 VPS28 VPS4B VPS72 VPS9D1 VRK2 VWA3A WBP1 WDR35 WDR73 WFDC2 WNT7A WRN WWC3 WWTR1 XIRP2 YBX2 YIPF2 YPEL1 YTHDF3 YY1AP1 ZBTB7C ZC2HC1A ZC3H10 ZDHHC12 ZDHHC24 ZFHX3 ZFP14 ZFYVE28 ZIC4 ZKSCAN4 ZNF213 ZNF30 ZNF343 ZNF366 ZNF385C ZNF408 ZNF423 ZNF428 ZNF441 ZNF480 ZNF497 ZNF513 ZNF517 ZNF518A ZNF519 ZNF552 ZNF558 ZNF564 ZNF585A ZNF622 ZNF623 ZNF646 ZNF649 ZNF662 ZNF747 ZNF776 ZNF792 ZNF850 ZNF852 ZNF880 ZNFX1 ZSCAN2 ZSCAN30 ZSCAN32 ZSWIM2 ZSWIM9 ZWINT ZXDC
Column: jci-135-191040-s033.xlsx-s6-Gene_Name

Genes (570): ABLIM2 ACOT12 ACP5 ACTRT2 ADA2 ADAM17 ADAP1 ADCY5 ADORA2A AGL AGMO AHRR AKAP10 AKAP8 ALDH3B2 ANKRD7 AOC2 AP4B1 APP ARF3 ARHGAP12 ARHGAP19 ARHGAP6 ARHGEF26 ARHGEF28 ARL14EPL ARSH ASMT ASMTL ATP11C ATP2B2 B4GALT7 BABAM2 BANF2 BBIP1 BCAP31 BEST3 BET1 BHMT2 BIN3 BLTP2 BMS1 BOP1 BPIFA3 BRD3 BRD9 BTAF1 BUD31 C17orf100 C19orf12 C19orf67 C1orf185 C6 C9orf153 CALHM3 CAMKK1 CAMP CAPN1 CAPN11 CAPN3 CBX6 CCDC141 CCDC150 CCDC63 CCIN CCNG2 CCNY CCR1 CD151 CD177 CD274 CD36 CD40 CD59 CDA CDC37 CDC45 CDK14 CDK18 CEACAM7 CELA3A CELA3B CES5A CFAP221 CFAP91 CGB8 CHM CHRNB2 CHST13 CIMIP4 CLDN15 CLEC5A CLGN CLIC5 CLN3 CNOT6L CNOT8 CNTFR COPRS COQ7 CORIN COX16 CPA2 CPNE3 CPT1B CRABP2 CRB2 CREG1 CREM CRMP1 CSF1R CSMD1 CSMD2 CSTA CSTPP1 CTNNA2 CTSW CUL2 CUL9 CXCL1 CYP26C1 CYP2B6 CYRIB DCDC2 DCTN4 DDX39A DDX4 DDX60 DEFA1B DEFA4 DEFB123 DEPTOR DGKZ DHRSX DIO1 DLD DLGAP4 DMTF1 DNAJC12 DNAJC19 DNAJC21 DNASE1L1 DOK3 DPP6 DPP8 DPT DRAM2 DUSP23 EARS2 ECE2 EFCAB3 EHBP1L1 EIF4E1B EIF4G2 EIF5A ELF1 ELP2 EMC8 EMC9 EME1 EME2 ENTPD3 EPHA10 EVI2B EXOC3L2 EXOSC7 FAAH2 FAM107A FAM131C FAM149B1 FAM162B FAM181A FBH1 FBN3 FBXO8 FBXW4 FBXW5 FCER2 FCF1 FGD3 FGFR2 FHAD1 FKBP2 FLT3LG FOXA2 FOXN1 FPGS FTMT FXYD2 FZD7 G3BP2 GABBR2 GABRQ GAGE1 GALK1 GALK2 GALR3 GAS2L3 GATA2 GCLC GDF15 GET1 GFOD1 GJB5 GLB1L GLIS3 GPBAR1 GPR183 GPR3 GPX8 GRN GRTP1 H2AC13 H4C12 HASPIN HAUS1 HEMK2 HK2 HMCES HSD11B1L HSF2 HSPA14 HSPE1 HYLS1 IGLL5 IKZF1 IL5RA IPO7 IQGAP1 ITIH6 ITK ITPA ITPRIP ITPRIPL1 JHY KAT2A KATNAL1 KCNA2 KCNH1 KCNJ15 KIAA0040 KIF15 KIFC1 KIFC3 KLRF1 KRT79 KRTAP24-1 L1CAM L3MBTL1 LAPTM4A LATS2 LECT2 LEKR1 LIN9 LMNB1 LRCOL1 LRIT1 LRRC36 LRRFIP1 LRRN4CL LRRTM1 LSMEM2 LY96 LYSMD1 MAN2A1 MANSC1 MARVELD1 MAST3 MAST4 MAT1A MBD1 MCHR2 MEAK7 MEN1 MEX3A MMP13 MPP2 MRGBP MROH2B MRPL41 MRPL55 MRPS30 MSANTD3 MTA1 MTCL2 MTHFSD MTREX MYADM MYL6B MYO5A MYRF NCR2 NDUFA1 NDUFB11 NDUFS3 NECAB2 NEDD4L NEFH NENF NEUROD4 NFIB NIBAN2 NKAIN2 NKRF NKX1-1 NNT NRSN1 NSF NUBPL NUDCD2 NUP160 NUP210L OLFML3 ONECUT2 OR10Z1 OR2M5 OR8B8 OSBPL8 OVGP1 PABPC1L2A PANK1 PANX1 PARP14 PCDHA5 PCDHGB1 PCSK1 PCYT1B PDE1C PDE4D PDHX PDRG1 PEDS1 PFKFB3 PGM3 PIK3C2A PIK3CG PINLYP PKMYT1 PLD1 PLGLB1 PLP1 PLPPR5 PLSCR2 PNPLA2 PODN POLR1D POLRMT POM121L12 PON2 PPIL4 PPM1J PPP2R5C PRDM9 PRKCZ PRKG2 PRLR PRPSAP2 PRR22 PSG6 PSMA5 PSMD5 PSME3IP1 PTGFRN PTGIS PTPN20 PUS7L RAB1B RAB2B RAB34 RAB3IP RAB6C RAD17 RANBP1 RAPGEF4 RBM15 RBM24 RBMY1J RBP7 REC8 REG1A REM1 RGL2 RGS16 RGS2 RHOQ RITA1 RNASE1 RNF139 RNF183 ROBO1 RPL34 RPL36 RPLP2 RPRML RPS2 RPS6KA6 RRAS2 RRP15 RTBDN RTL9 SCAF8 SCD5 SCIMP SCN11A SDC1 SDR16C5 SEM1 SENP8 SEPTIN6 SERBP1 SERINC2 SERINC4 SERPINA4 SERPINF2 SETD3 SETDB2 SFTPA1 SFTPB SGCD SGK1 SH3GL1 SHISA5 SHOX SHROOM4 SIRPA SKA2 SLC11A2 SLC16A14 SLC22A23 SLC23A1 SLC25A44 SLC35B2 SLC39A1 SLC39A5 SLC41A3 SLC50A1 SLC8A3 SLCO2B1 SMIM22 SMIM29 SNAPC3 SNX6 SOCS5 SOSTDC1 SPAM1 SPANXD SPATA13 SPATA2 SPATA33 SPHK1 SPHK2 SPNS1 SPOCK1 SPRED1 SQOR SRD5A2 SRGAP1 SRRM5 SS18L1 SSH2 SSX4B STAM STARD6 STEAP2 STEEP1 STK24 STX18 SUCO SUN5 SYNPR SYT9 TACR3 TAF1C TAF1L TAGLN2 TAOK1 TAP2 TAS2R20 TBC1D14 TBCEL TBCK TBX15 TCERG1 TCF12 TCTN3 TDRD5 TEAD2 TECTB TGFB1I1 TGM7 THAP5 THOC5 THUMPD3 TIPE1 TJAP1 TK1 TK2 TKTL2 TLCD3B TLE5 TLX2 TMEM119 TMEM132B TMEM132C TMEM14A TMEM150C TMEM184B TMEM200B TMEM248 TMEM258 TMEM50A TMEM51 TMEM54 TMEM59L TMOD2 TMOD4 TMSB15B TNFSF12-TNFSF13 TOR1AIP2 TP53INP1 TP53TG3C TRAK1 TRIM25 TRIM51 TRMT13 TSPAN8 TSPY10 TSPYL2 TTLL5 TYW3 UBE2G1 UEVLD UPF3B URGCP USH1C USO1 VAMP3 VCAN VGLL4 WNK3 WRN WWOX YBX2 YTHDF3 YY1AP1 ZC4H2 ZDHHC24 ZFAT ZFHX3 ZFTRAF1 ZNF112 ZNF135 ZNF213 ZNF283 ZNF362 ZNF366 ZNF395 ZNF396 ZNF408 ZNF45 ZNF517 ZNF556 ZNF564 ZNF585A ZNF585B ZNF667 ZNF711 ZNF792 ZSCAN10 ZSWIM1
Column: jci-135-191040-s033.xlsx-s7-Gene_Name

Genes (351): ABCC8 ABLIM2 ACOT12 ACP5 ACTRT2 ADA2 ADAP1 ADCY5 ADORA2A AGL AICDA AK3 AKAP10 AKAP8 ANKRD6 ANKRD7 AOC2 AP4B1 APP ARF3 ARHGAP12 ARHGAP19 ARHGEF28 ARL14EPL ASMT ATP11C BBIP1 BCAP31 BEST3 BET1 BIN3 BPIFA3 BRCA1 BTAF1 BUD31 C19orf12 C1QL2 C1QTNF4 C6 CAMP CAPN1 CAPN3 CCDC150 CCDC63 CCIN CCNG2 CCNY CD151 CD177 CD274 CD36 CD40 CD59 CDC45 CDK14 CELA3B CELSR3 CFAP221 CFAP91 CGB8 CLGN CLN3 COQ7 CORIN COX16 CPNE3 CRABP2 CRB2 CREM CSF1R CSMD1 CSMD2 CSTA CSTPP1 CTNNA2 CTSW CUL2 CUL9 CXCL1 CYP26C1 CYP2B6 CYRIB DCTN4 DEFA1B DEFA4 DGKZ DHRSX DLD DLGAP4 DNAJC19 DNAJC21 DOK3 DUSP23 EARS2 EFCAB3 EHBP1L1 EIF4E1B ELP2 EMC8 EMC9 EME1 EPHA10 EPN1 EVI2B EXOC3L2 EXOSC7 F8A1 FAM120AOS FAM131C FAM149B1 FAM162B FAM181A FBXO9 FBXW5 FCF1 FGD3 FGFR2 FHAD1 FOXA2 FOXD4L3 FXYD2 FZD7 GABBR2 GABRQ GALK2 GASK1B GATA2 GATA4 GCLC GDF15 GFOD1 GJB5 GRN H2AC13 H4C12 HASPIN HAUS1 HEMK2 HSD11B1L HSPA14 HSPE1 IKZF1 IPO7 ITK ITPRIPL1 KATNAL1 KCNA2 KIAA0040 KIF5B KIFC1 KIFC3 KLRF1 KRIT1 KRTAP24-1 LANCL1 LAPTM4A LECT2 LEKR1 LMNB1 LRCOL1 LRRC20 LRRFIP1 LRRN4CL LSMEM2 LTA LY96 MARVELD1 MAST3 MEAK7 MMP13 MPP2 MRGBP MROH2B MRPL41 MRPL55 MRPS30 MTA1 MTCL2 MYO5A NDUFA1 NDUFB11 NDUFS3 NECAB2 NEFH NENF NFIB NKRF NNT NOD1 NUDCD2 OLFML3 ONECUT2 OR6C3 OR8B8 OVGP1 PANK1 PARPBP PCDHGB7 PCSK1 PCYT1B PDE1C PDHX PINLYP PKMYT1 PLAGL1 PLGLB1 PLP1 PLSCR2 PODN POLR1D POLRMT PON2 POTEC PPIAL4D PPIL4 PPM1J PPP2R5C PRKCZ PRORP PSMD5 PSME3IP1 PTGFRN PTGIS PTPN18 RAB1B RAB2B RAB6C RAD17 RBM24 REC8 REM1 RGL2 RGS2 RITA1 RNASE1 RNF139 RNF183 ROBO1 RPL34 RPLP2 RPRML RPS2 RRAS2 RRP15 SCAF8 SCD5 SCIMP SCN11A SDC1 SDK2 SELPLG SENP8 SEPTIN6 SERBP1 SERINC2 SERINC4 SETD3 SFTPA1 SFTPB SGCD SH3GL1 SHISA5 SHOX SKA2 SLC11A2 SLC23A1 SLC25A44 SLC2A9 SLC39A1 SLC39A5 SLC50A1 SLC6A5 SLCO2B1 SMIM22 SNAPC3 SNTA1 SNX33 SOSTDC1 SPAM1 SPANXD SPATA13 SPATA2 SPATA33 SPHK1 SPMIP2 SPNS1 SPOCK1 SRD5A2 SRGAP1 SRRM5 STEAP2 STEEP1 STK24 STX18 SYBU SYT6 TAF1L TAGLN2 TAP2 TAS2R20 TBC1D14 TBCK TCF12 TDRD5 TEAD2 TECTB TGIF2 THOC5 THUMPD3 TIMMDC1 TIPE1 TJAP1 TK1 TKTL2 TLX2 TMEM120B TMEM14A TMEM150C TMEM184B TMEM200B TMEM258 TMEM51 TMEM59L TMOD4 TNFSF12-TNFSF13 TRIM25 TSPY10 TTLL7 TYW3 UBE2G1 UBE2Q2 UPF3B USH1C USO1 VAMP3 WWOX YBX2 YPEL1 YY1AP1 ZDHHC24 ZFHX3 ZNF135 ZNF213 ZNF395 ZNF408 ZNF45 ZNF564 ZNF585A ZNF667 ZNF792 ZSCAN10
Column: jci-135-191040-s033.xlsx-s8-Gene_Name

Genes (686): AAGAB ABHD17B ABLIM1 ACADVL ACP5 ADAMTS8 ADCY5 AFF2 AFG1L AGAP3 AIFM2 AIMP1 AIRE AJM1 AK2 AKAP1 AKAP8 AKR7A2 AKR7A3 ALDH8A1 ALG13 ALKBH3 ANKMY2 ANKRD62 ANKS6 ANTXR2 ANXA8 AP2A1 APC APLP1 AQP11 ARHGAP12 ARHGDIG ARHGEF18 ARHGEF26 ARID5B ARL14EPL ASCC2 ASCL4 ASGR2 ASMT ASTN2 ATG5 ATP4A ATP8A2 B3GALT4 B3GNT5 B4GALNT2 B4GALT7 BAGE3 BANK1 BAZ1B BBIP1 BEND3 BET1 BEX3 BMP4 BMS1 BOD1 BORCS6 BRD9 BTBD3 BTBD9 C10orf95 C11orf21 C11orf86 C16orf86 C1orf174 C4A C5orf24 C5orf63 C6 CABP5 CACNB4 CADM2 CAMP CAMTA1 CAND2 CAPN3 CARD6 CASKIN2 CATSPER1 CATSPERQ CCDC136 CCDC38 CCDC78 CCL14 CCNB3 CCNG2 CCNK CCNY CD177 CD22 CD247 CD300LF CD36 CD59 CD63 CD99 CDA CDC50A CDIPT CDK2AP1 CDY1 CELA3A CELF6 CENPL CEP19 CERS5 CFHR2 CHD5 CHGB CLDN24 CLEC4E CLIC5 CLN3 CLSTN2 CMTM3 CNOT11 COL8A2 CORIN CPD CPLX2 CPT1B CRABP2 CRB2 CRBN CREB3L3 CSF1R CSMD2 CSN3 CSNK1A1 CTDP1 CTNNA2 CTTNBP2 CUL5 CUL9 CYBRD1 CYLD CYP26B1 CYP2B6 DAB2 DAP3 DAPK1 DCAF16 DCTN4 DDO DDX19B DECR1 DEFA4 DENND2C DEPDC5 DHCR7 DHX9 DICER1 DLK1 DMD DNAJB5 DNAJB7 DNAJC19 DNASE1 DNASE2B DPH7 DPP3 DRAM2 DRD4 DTX3L DUOX1 DUSP23 E2F5 EARS2 ECE1 ECT2L EEF2KMT EIF1AD EIF2AK2 EIF2S3 EIF4E1B EIF4EBP2 EIF4G2 EIF5A ELOVL1 ELP4 EMD EPB41L1 EPS8 ERAP1 ERLN EXOC3L1 EXOC6B EXOSC7 EXOSC9 EYA4 F2R FAAH2 FAIM FAM120AOS FAM153A FAM162B FAM177B FAM193B FAM216A FANCC FBLIM1 FBN3 FBXW4 FCER2 FCGR3B FDX2 FGF12 FGFR3 FHL1 FIGNL1 FOSB FRA10AC1 FUBP3 FUNDC1 FXYD2 FZD3 FZD4 G2E3 GABBR2 GABRQ GADD45G GADL1 GAGE1 GAGE2A GALK2 GAPDH GARIN2 GARIN6 GATA3 GATA4 GATA6 GC GCLM GDF11 GHR GIMAP2 GJB6 GLO1 GLT1D1 GNA15 GPALPP1 GRN GRSF1 GSDMD H3-3A H4C3 H6PD HACD3 HAPLN3 HASPIN HAUS1 HDAC1 HEATR3 HEMK2 HHIPL1 HIF3A HMCES HOGA1 HOPX HP HPCA HSD11B1L HSD17B12 HSD17B4 HSPE1 HTRA4 IGHMBP2 IGLON5 IGSF1 IKBKG IKZF1 IL12RB1 IL23R IL32 IL5RA IMPACT ING4 INIP IPO4 IQSEC2 IRAG1 IRX4 ISM2 ITM2B JAK3 JAM2 JCAD JUND KALRN KANSL1 KCNIP2 KCNJ14 KCNQ1 KCTD3 KIAA0040 KIF27 KLHDC9 KLK2 KRT15 KRTAP11-1 KRTAP19-1 KRTAP19-3 LANCL1 LAPTM4B LATS2 LDB3 LDLRAD4 LEKR1 LGALS8 LGALS9 LGMN LINGO4 LITAF LPAR5 LRCOL1 LRRC8D LRRTM1 LSM8 LSMEM2 LY96 MAGEA1 MAJIN MANEAL MAP3K7CL MAP4 MARCO MAT1A MCM2 MCM9 MCPH1 MCRS1 METTL2A MFAP3L MFGE8 MFSD6 MGST1 MICOS10 MID1 MINPP1 MMP13 MMP24 MMP3 MPZ MRGBP MRM1 MROH5 MRPL35 MRPS18B MRPS6 MT3 MTA1 MTCH2 MTCL2 MYPN NAA30 NAA38 NAP1L3 NAT1 NBAS NBPF10 NDUFA1 NDUFA11 NDUFB11 NDUFC1 NEDD1 NEFH NEUROD1 NFIX NFKB2 NFX1 NISCH NKX1-1 NME1 NME4 NNT NODAL NOL4 NOS3 NPB NPBWR1 NPHP4 NRP1 NRXN1 OLFML3 ONECUT3 OPCML OPN1SW OR1B1 OR4E2 OR4K5 OR51V1 OR5AC2 OR5F1 OR6A2 OR8B8 OR8H2 OSTF1 OTUB2 OTUD3 OTX2 P4HA2 PACSIN1 PAFAH2 PARP9 PAX4 PCDHA8 PCDHGB7 PCED1A PCYT1A PCYT1B PDE4B PDIK1L PDYN PEDS1 PGBD3 PHC1 PHF11 PHF13 PHYHIP PKMYT1 PLAGL1 PLEKHA3 PLEKHG5 PLGLB1 PLN PLP1 PLTP PM20D2 POLRMT PON2 POT1 POU5F1 PPP1R12B PPP1R13B PPP1R3B PPP1R9A PPP2R5C PRAMEF14 PRAMEF5 PRCC PRKCZ PRKG2 PRODH PROM1 PROX1 PRPSAP2 PRR21 PSENEN PSG5 PSKH2 PSMA1 PSMA5 PSMB8 PTCD1 PTDSS1 PTGIS PTN PTPN1 PTPN20 PTPRU PUS7L PYROXD1 QPCTL QRFP RAB12 RAB1B RAB2B RAB31 RAB37 RAB3IP RAB40C RAB43 RADX RALYL RBMY1J REXO4 RFX3 RFX7 RNASE1 RNF112 RNF139 RNF167 ROBO1 RPL26L1 RPL27 RPN2 RPRML RPS27A RRAS2 RTF1 RTN2 RUBCNL RUNX1T1 SCAPER SCD5 SCGB2A1 SDC1 SELENBP1 SELENOW SEMA4B SEPTIN6 SERINC2 SERINC4 SERPINA12 SEZ6L2 SGO1 SGO2 SH2D2A SH2D7 SHH SHISA5 SHOC1 SIGLEC5 SIM2 SKP2 SLC10A4 SLC12A4 SLC13A3 SLC13A4 SLC15A4 SLC22A2 SLC22A7 SLC22A8 SLC25A1 SLC25A31 SLC26A3 SLC26A8 SLC38A10 SLC39A1 SLC39A10 SLC39A3 SLC50A1 SLC6A9 SLCO2B1 SMAD2 SMAD6 SMAP2 SMARCE1 SMCO4 SMIM12 SMIM22 SMYD3 SND1 SNRPN SNX19 SNX22 SOSTDC1 SPAM1 SPANXB1 SPARC SPATA13 SPATA31A5 SPATA31G1 SPDYE6 SPHK2 SPINK8 SPMIP8 SPNS1 SPRED1 SPTY2D1 SQSTM1 SRD5A2 SRGAP1 SSB SSH2 SSX2B ST3GAL4 ST8SIA5 STAMBPL1 STARD8 STEAP2 STEEP1 STK24 STK40 STX18 SUN5 SYBU SYCP1 SYMPK SYNPR TAF13 TAFA2 TAP1 TAP2 TAS2R20 TASL TBC1D1 TBC1D5 TCERG1 TCF25 TDRD5 TELO2 TEP1 TEX35 TFEB TGFBRAP1 TGIF2 THBS3 THG1L TIMM50 TIPE1 TJAP1 TJP2 TLCD1 TLE3 TLX1 TMEM132B TMEM150C TMEM191C TMEM196 TMEM267 TMEM51 TMUB1 TNFRSF12A TNIP1 TNIP2 TNXB TOMM40 TPTE2 TRAF1 TRHDE TRIM26 TRPC3 TRPM2 TSHZ2 TSKS TSPAN9 TTC12 TTC17 TTLL5 TTYH1 TUFM UBE2D1 UBE2G1 USB1 USH1C USP1 USP51 USP7 VAMP3 VARS1 VCY1B VEGFA VGLL4 VSIG10 WAPL WDCP WDR53 WDR83 WHR1 WNT5A WRN YBX3 YIF1B YPEL5 YTHDC2 YY1AP1 ZBTB14 ZDHHC22 ZFHX3 ZFP14 ZNF136 ZNF213 ZNF214 ZNF248 ZNF250 ZNF304 ZNF343 ZNF385C ZNF391 ZNF408 ZNF416 ZNF529 ZNF552 ZNF554 ZNF655 ZNF679 ZNF768 ZNF782 ZNF792 ZNF862 ZSCAN30 ZSWIM7
Column: jci-135-191040-s033.xlsx-s9-Gene_Name

Genes (506): AAK1 ABL1 ABL2 ACVR1 ACVR1B ACVR1C ACVR2A ACVR2B ACVRL1 ADCK1 ADCK2 ADCK5 AKT1 AKT2 AKT3 ALK ALPK1 ALPK2 ALPK3 AMHR2 ANKK1 ARAF ATM ATR AURKA AURKB AURKC AXL BCKDK BCR BLK BMP2K BMPR1A BMPR1B BMPR2 BMX BRAF BRD2 BRD3 BRD4 BRDT BRSK1 BRSK2 BTK BUB1 BUB1B CAMK1 CAMK1D CAMK1G CAMK2A CAMK2B CAMK2D CAMK2G CAMK4 CAMKK1 CAMKK2 CAMKV CASK CDC42BPA CDC42BPB CDC42BPG CDC7 CDK1 CDK10 CDK11A CDK12 CDK13 CDK14 CDK15 CDK16 CDK17 CDK18 CDK19 CDK2 CDK20 CDK3 CDK4 CDK5 CDK6 CDK7 CDK8 CDK9 CDKL1 CDKL2 CDKL3 CDKL4 CDKL5 CHEK1 CHEK2 CHUK CILK1 CIT CLK1 CLK2 CLK3 CLK4 COQ8A COQ8B CSF1R CSK CSNK1A1 CSNK1A1L CSNK1D CSNK1E CSNK1G1 CSNK1G2 CSNK1G3 CSNK2A1 CSNK2A2 DAPK1 DAPK2 DAPK3 DCLK1 DCLK2 DCLK3 DDR1 DDR2 DMPK DSTYK DYRK1A DYRK1B DYRK2 DYRK3 DYRK4 EEF2K EGFR EIF2AK1 EIF2AK2 EIF2AK3 EIF2AK4 EPHA1 EPHA10 EPHA2 EPHA3 EPHA4 EPHA5 EPHA6 EPHA7 EPHA8 EPHB1 EPHB2 EPHB3 EPHB4 EPHB6 ERBB2 ERBB3 ERBB4 ERN1 ERN2 FASTK FER FES FGFR1 FGFR2 FGFR3 FGFR4 FGR FLT1 FLT3 FLT4 FRK FYN GAK GRK1 GRK2 GRK3 GRK4 GRK5 GRK6 GRK7 GSK3A GSK3B GUCY2C GUCY2D HASPIN HCK HIPK1 HIPK2 HIPK3 HIPK4 HSPB8 HUNK IGF1R IKBKB IKBKE ILK INSR INSRR IRAK1 IRAK2 IRAK3 IRAK4 ITK JAK1 JAK2 JAK3 KALRN KDR KIT KSR1 KSR2 LATS1 LATS2 LCK LIMK1 LIMK2 LMTK1 LMTK2 LMTK3 LRRK1 LRRK2 LTK LYN MAK MAP2K1 MAP2K2 MAP2K3 MAP2K4 MAP2K5 MAP2K6 MAP2K7 MAP3K1 MAP3K10 MAP3K11 MAP3K12 MAP3K13 MAP3K14 MAP3K15 MAP3K19 MAP3K2 MAP3K20 MAP3K3 MAP3K4 MAP3K5 MAP3K6 MAP3K7 MAP3K8 MAP3K9 MAP4K1 MAP4K2 MAP4K3 MAP4K4 MAP4K5 MAPK1 MAPK10 MAPK11 MAPK12 MAPK13 MAPK14 MAPK15 MAPK3 MAPK4 MAPK6 MAPK7 MAPK8 MAPK9 MAPKAPK2 MAPKAPK3 MAPKAPK5 MARK1 MARK2 MARK3 MARK4 MAST1 MAST2 MAST3 MAST4 MASTL MATK MELK MERTK MET MINK1 MKNK1 MKNK2 MLKL MOK MOS MST1R MTOR MUSK MYLK MYLK2 MYLK3 MYLK4 MYO3A MYO3B NEK1 NEK10 NEK11 NEK2 NEK3 NEK4 NEK5 NEK6 NEK7 NEK8 NEK9 NLK NPR1 NPR2 NRBP1 NRBP2 NRK NTRK1 NTRK2 NTRK3 NUAK1 NUAK2 OBSCN OXSR1 PAK1 PAK2 PAK3 PAK4 PAK5 PAK6 PASK PBK PDGFRA PDGFRB PDIK1L PDK1 PDK2 PDK3 PDK4 PDPK1 PEAK1 PHKG1 PHKG2 PIK3R4 PIM1 PIM2 PIM3 PINK1 PKDCC PKMYT1 PKN1 PKN2 PKN3 PLK1 PLK2 PLK3 PLK4 PNCK POMK PRAG1 PRKAA1 PRKAA2 PRKACA PRKACB PRKACG PRKCA PRKCB PRKCD PRKCE PRKCG PRKCH PRKCI PRKCQ PRKCZ PRKD1 PRKD2 PRKD3 PRKDC PRKG1 PRKG2 PRKX PRP4K PSKH1 PTK2 PTK2B PTK6 PTK7 PXK RAF1 RET RIOK1 RIOK2 RIOK3 RIPK1 RIPK2 RIPK3 RIPK4 RNASEL ROCK1 ROCK2 ROR1 ROR2 ROS1 RPS6KA1 RPS6KA2 RPS6KA3 RPS6KA4 RPS6KA5 RPS6KA6 RPS6KB1 RPS6KB2 RPS6KC1 RPS6KL1 RSKR RYK SBK1 SBK2 SCYL1 SCYL2 SCYL3 SGK1 SGK2 SGK3 SIK1 SIK2 SIK3 SLK SMG1 SNRK SPEG SRC SRMS SRPK1 SRPK2 SRPK3 STK10 STK11 STK16 STK17A STK17B STK24 STK25 STK26 STK3 STK31 STK32A STK32B STK32C STK33 STK35 STK36 STK38 STK38L STK39 STK4 STK40 STKLD1 STRADA STRADB STYK1 SYK TAF1 TAF1L TAOK1 TAOK2 TAOK3 TBCK TBK1 TEC TEK TESK1 TESK2 TEX14 TGFBR1 TGFBR2 TIE1 TLK1 TLK2 TNIK TNK1 TNK2 TNNI3K TP53RK TRIB1 TRIB2 TRIB3 TRIM24 TRIM28 TRIM33 TRIO TRPM6 TRPM7 TRRAP TSSK3 TSSK4 TSSK6 TTBK1 TTBK2 TTK TTN TXK TYK2 TYRO3 UHMK1 ULK1 ULK2 ULK3 ULK4 VRK1 VRK2 VRK3 WEE1 WHR1 WNK1 WNK2 WNK3 WNK4 YES1 ZAP70
Column: jci-135-191040-s037.xlsx-Sheet1-Supplementary_Table_5_Result_of_Pro-SRSA_generated_by_MAGeCK_MLF2_high_vs_MLF2_low

Genes (21): USP1 USP11 USP13 USP14 USP15 USP16 USP21 USP22 USP25 USP26 USP28 USP29 USP3 USP30 USP36 USP39 USP4 USP46 USP48 USP5 USP8
Column: jci-135-191040-s040.xlsx-Supplementary_Figure_11-Unnamed_0

Paper: PMC12520695 (part 3 of 3)
